Gene lists read by software from the paper's tables and supplementary files (Rummagene). Names were converted to human gene symbols, whatever the organism studied; row order is not kept.

Genes (434): ABCA9, ADAMTS7, ADAP2, ADCY9, ADGRD1, AGBL5, AHCY, AIFM3, AJAP1, ALOX15B, ANKRD28, APH1B, ARG1, ARHGAP24, ARHGAP42, ARHGEF10L, ARMC12, ARMCX4, ASCC1, ASCL2, ASGR1, ASPNAT, ATP9A, AZIN1, B4GALT4, BCL2L12, BIRC5, BLM, BLVRA, BMP1, BMP8B, BMX, BRCA2, BTBD19, BTG2, C4orf50, CACNG6, CALHM2, CAMK1, CARMIL1, CAVIN3, CCNA1, CCNB1, CCNE2, CCNJ, CD109, CD160, CD200, CD244, CD27, CD300C, CD300E, CD300LB, CD36, CD86, CDADC1, CDCA3, CDCA7L, CDK15, CDK2, CDKN1C, CDNF, CECR2, CENPI, CFAP77, CHD7, CHST8, CIT, CLCN5, CLDN23, CLEC10A, CLEC4F, CLINT1, CLIP4, CLNK, CNR1, COBL, COBLL1, COL26A1, COL6A2, COL9A2, COMMD7, COMMD9, CPVL, CRTAM, CRYBB3, CRYBG3, CSF1R, CSGALNACT1, CTSL, CUX2, CX3CR1, CYB561, CYFIP1, CYP2S1, CYP4F22, CYSLTR2, DAGLA, DCBLD1, DCLK2, DDIT4, DDR1, DDR2, DEGS2, DEPP1, DGKH, DGKQ, DHFR, DLG2, DLGAP5, DLL1, DMKN, DOCK3, DOK2, DPYSL2, DRG2, DRICH1, DSN1, DUSP10, DUSP7, DYNC2I2, E2F7, EDEM1, EFCAB11, EHD3, EIF4EBP1, EML6, ENG, EPB41L3, EPHA2, EPHB3, ERCC6L, ERLIN1, ESCO2, ETV5, EXOSC4, FAM111B, FAM174B, FAM20A, FAM221A, FANCB, FGL2, FILIP1L, FKBP5, FOSB, FRRS1, FTCDNL1, FZD1, FZD7, GAB1, GABRR2, GADD45A, GGH, GINS1, GINS4, GOLGA7B, GPBAR1, GPR137B, GPR162, GPR20, GRIN3A, GTSE1, H2AC12, H2AC13, H2AC15, H2BC10, H2BC11, H3C13, H4C2, H6PD, HAVCR2, HDC, HDDC3, HHAT, HLF, HMOX1, HNMT, HOXA1, HS2ST1, HS3ST1, HSD17B12, HSPG2, HYI, IDO1, IDUA, IGLL5, IL10RA, IL15, IL17RE, IL18R1, IL1R2, IL4I1, IL5RA, IQSEC2, IRF4, ITIH1, ITPKC, KBTBD6, KCNMB1, KCTD15, KCTD17, KCTD6, KHDRBS2, KIAA1671, KIF11, KIF18A, KIF20B, KIF24, KLF4, KLF9, KLHL14, KNTC1, KSR1, KYNU, LFNG, LGALS9B, LHFPL6, LHX4, LILRA1, LILRA4, LILRB1, LIN54, LLGL2, LRP8, LRRC8B, LYPD2, LYZ, MACIR, MAP2, MAPKAPK3, MARCKSL1, MED20, MEIS2, MET, MGAT5, MIS18A, MOK, MON1A, MPEG1, MRAS, MS4A14, MS4A2, MS4A7, MSH6, MSR1, MTMR11, MYBL1, MYBL2, MYCL, MYOF, NAAA, NAGA, NCAPG, NCAPH, NET1, NEURL1, NHSL1, NME6, NOS1AP, NOTCH3, NRG1, NRXN1, OAF, OLFM1, OXCT2, P2RX4, P2RX7, P2RY6, PARD6B, PARPBP, PCDHGA5, PCDHGA6, PEA15, PFKFB2, PHETA1, PHEX, PLA2G7, PLAAT5, PLCB1, PLEKHO1, PLK3, PLK4, PLXNB2, PMP22, POC1A, PPEF2, PPP1R9A, PPP6R3, PRC1, PREP, PRKX, PRLR, PRR5L, PRSS27, PTBP2, PTGDR2, PTPN13, PTPN22, PTPRM, PTPRO, PYROXD2, QPCTL, RAD51AP1, RASGRF1, RASSF4, RBMS3, RCBTB2, RECQL4, RGS12, RHEX, RILPL1, RIN1, RIN2, RLN1, RMND1, RNF150, RNH1, RORC, RPS6KA4, RRAS, RTL5, RYR1, SACK1D, SAMD4A, SAMHD1, SAMSN1, SCD5, SESN1, SETD7, SEZ6L, SGO1, SH2B3, SH3TC1, SHD, SHROOM1, SIGLEC15, SIGLEC7, SIRT5, SLC29A4, SLC2A6, SLC37A2, SLC46A2, SLC4A3, SLC4A8, SLC5A10, SLC66A3, SLC6A12, SLC7A7, SLC9A9, SLCO4A1, SMC4, SMCO4, SMPD3, SNAPC2, SNTB1, SNX21, SNX30, SNX33, SOCS5, SOCS6, SORCS2, SPAG4, SPAG5, SPATC1, SPIRE1, SPTBN2, SSBP4, ST6GALNAC3, STARD5, STK32B, STK39, STMN1, SUV39H1, SUZ12, TCF19, TEDC2, TEX9, TGFBI, TGM3, THRB, TIFAB, TLE1, TLK1, TMEM144, TMEM229B, TMEM242, TMEM51, TMTC2, TNF, TNFRSF17, TNFRSF8, TNFSF15, TNFSF4, TNNT1, TP53INP1, TPRG1, TRIM9, TRPV2, TSKS, TTC13, TTC8, TTYH2, TUBB6, TUBG1, TXNDC5, UBXN11, UCK2, UGCG, ULK2, UPK3A, VASH1, VCAN, VMO1, VPS41, VRK1, VWA8, VXN, WDHD1, WDR76, WEE1, WWC2, XRCC2, ZBTB16, ZBTB46, ZDHHC14, ZFHX3, ZFYVE28, ZNF354A, ZNF385A, ZNF385D, ZNF443, ZNF471, ZNF703, ZWILCH
Column: 41598_2022_15547_MOESM1_ESM.xlsx-SDE_genes-Unnamed_0
Caption: analysis with higher absolute z-scores representing a larger degree of change (further details in **Supplementary Methods**)  Supplementary Information 1

Genes (435): ABCA9, ADAMTS7, ADAP2, ADCY9, ADGRD1, AGBL5, AHCY, AIFM3, AJAP1, ALOX15B, ANKRD28, APH1B, ARG1, ARHGAP24, ARHGAP42, ARHGEF10L, ARMC12, ARMCX4, ASCC1, ASCL2, ASGR1, ASPNAT, ATP9A, AZIN1, B4GALT4, BCL2L12, BIRC5, BLM, BLVRA, BMP1, BMP8B, BMX, BRCA2, BTBD19, BTG2, C4orf50, CACNG6, CALHM2, CAMK1, CARMIL1, CAVIN3, CCNA1, CCNB1, CCNE2, CCNJ, CD109, CD160, CD200, CD244, CD27, CD300C, CD300E, CD300LB, CD36, CD86, CDADC1, CDCA3, CDCA7L, CDK15, CDK2, CDKN1C, CDNF, CECR2, CENPI, CFAP77, CHD7, CHN2, CHST8, CIT, CLCN5, CLDN23, CLEC10A, CLEC4F, CLINT1, CLIP4, CLNK, CNR1, COBL, COBLL1, COL26A1, COL6A2, COL9A2, COMMD7, COMMD9, CPVL, CRTAM, CRYBB3, CRYBG3, CSF1R, CSGALNACT1, CTSL, CUX2, CX3CR1, CYB561, CYFIP1, CYP2S1, CYP4F22, CYSLTR2, DAGLA, DCBLD1, DCLK2, DDIT4, DDR1, DDR2, DEGS2, DEPP1, DGKH, DGKQ, DHFR, DLG2, DLGAP5, DLL1, DMKN, DOCK3, DOK2, DPYSL2, DRG2, DRICH1, DSN1, DUSP10, DUSP7, DYNC2I2, E2F7, EDEM1, EFCAB11, EHD3, EIF4EBP1, EML6, ENG, EPB41L3, EPHA2, EPHB3, ERCC6L, ERLIN1, ESCO2, ETV5, EXOSC4, FAM111B, FAM174B, FAM20A, FAM221A, FANCB, FGL2, FILIP1L, FKBP5, FOSB, FRRS1, FTCDNL1, FZD1, FZD7, GAB1, GABRR2, GADD45A, GGH, GINS1, GINS4, GOLGA7B, GPBAR1, GPR137B, GPR162, GPR20, GRIN3A, GTSE1, H2AC12, H2AC13, H2AC15, H2BC10, H2BC11, H3C13, H4C2, H6PD, HAVCR2, HDC, HDDC3, HHAT, HLF, HMOX1, HNMT, HOXA1, HS2ST1, HS3ST1, HSD17B12, HSPG2, HYI, IDO1, IDUA, IGLL5, IL10RA, IL15, IL17RE, IL18R1, IL1R2, IL4I1, IL5RA, IQSEC2, IRF4, ITIH1, ITPKC, KBTBD6, KCNMB1, KCTD15, KCTD17, KCTD6, KHDRBS2, KIAA1671, KIF11, KIF18A, KIF20B, KIF24, KLF4, KLF9, KLHL14, KNTC1, KSR1, KYNU, LFNG, LGALS9B, LHFPL6, LHX4, LILRA1, LILRA4, LILRB1, LIN54, LLGL2, LRP8, LRRC8B, LYPD2, LYZ, MACIR, MAP2, MAPKAPK3, MARCKSL1, MED20, MEIS2, MET, MGAT5, MIS18A, MOK, MON1A, MPEG1, MRAS, MS4A14, MS4A2, MS4A7, MSH6, MSR1, MTMR11, MYBL1, MYBL2, MYCL, MYOF, NAAA, NAGA, NCAPG, NCAPH, NET1, NEURL1, NHSL1, NME6, NOS1AP, NOTCH3, NRG1, NRXN1, OAF, OLFM1, OXCT2, P2RX4, P2RX7, P2RY6, PARD6B, PARPBP, PCDHGA5, PCDHGA6, PEA15, PFKFB2, PHETA1, PHEX, PLA2G7, PLAAT5, PLCB1, PLEKHO1, PLK3, PLK4, PLXNB2, PMP22, POC1A, PPEF2, PPP1R9A, PPP6R3, PRC1, PREP, PRKX, PRLR, PRR5L, PRSS27, PTBP2, PTGDR2, PTPN13, PTPN22, PTPRM, PTPRO, PYROXD2, QPCTL, RAD51AP1, RASGRF1, RASSF4, RBMS3, RCBTB2, RECQL4, RGS12, RHEX, RILPL1, RIN1, RIN2, RLN1, RMND1, RNF150, RNH1, RORC, RPS6KA4, RRAS, RTL5, RYR1, SACK1D, SAMD4A, SAMHD1, SAMSN1, SCD5, SESN1, SETD7, SEZ6L, SGO1, SH2B3, SH3TC1, SHD, SHROOM1, SIGLEC15, SIGLEC7, SIRT5, SLC29A4, SLC2A6, SLC37A2, SLC46A2, SLC4A3, SLC4A8, SLC5A10, SLC66A3, SLC6A12, SLC7A7, SLC9A9, SLCO4A1, SMC4, SMCO4, SMPD3, SNAPC2, SNTB1, SNX21, SNX30, SNX33, SOCS5, SOCS6, SORCS2, SPAG4, SPAG5, SPATC1, SPIRE1, SPTBN2, SSBP4, ST6GALNAC3, STARD5, STK32B, STK39, STMN1, SUV39H1, SUZ12, TCF19, TEDC2, TEX9, TGFBI, TGM3, THRB, TIFAB, TLE1, TLK1, TMEM144, TMEM229B, TMEM242, TMEM51, TMTC2, TNF, TNFRSF17, TNFRSF8, TNFSF15, TNFSF4, TNNT1, TP53INP1, TPRG1, TRIM9, TRPV2, TSKS, TTC13, TTC8, TTYH2, TUBB6, TUBG1, TXNDC5, UBXN11, UCK2, UGCG, ULK2, UPK3A, VASH1, VCAN, VMO1, VPS41, VRK1, VWA8, VXN, WDHD1, WDR76, WEE1, WWC2, XRCC2, ZBTB16, ZBTB46, ZDHHC14, ZFHX3, ZFYVE28, ZNF354A, ZNF385A, ZNF385D, ZNF443, ZNF471, ZNF703, ZWILCH
Column: 41598_2022_15547_MOESM1_ESM.xlsx-SDE_genes-gene
Caption: analysis with higher absolute z-scores representing a larger degree of change (further details in **Supplementary Methods**)  Supplementary Information 1

Genes (79): ABCA13, AKAP5, AKIRIN1, ARNT2, ATP8B4, AZU1, BCL2L15, BPI, CAMP, CATSPERE, CCSAP, CD24, CEACAM6, CEACAM8, CEBPE, CLIC3, CLTCL1, COL17A1, CRISP3, CTSG, DEFA4, DNAH10, DOC2B, DYNLT5, DZIP1L, ELANE, ERG, ERP27, GABBR1, HOMER3, HTRA3, INHBA, IQGAP3, KCNH3, LCN2, LRMDA, LTF, MAP3K7CL, MATN1, MGST1, MLNR, MMP15, MMP8, MPC1, MPO, MS4A3, NEB, NGFR, NRBF2, OLFM4, OLR1, OR6N1, PCOLCE2, PLAU, PLCD3, PLPPR3, PRRT4, PRTN3, PTH2R, PTX3, RAB44, RETN, RGS2, RNASE3, SERPINB10, SH2D1B, SLC28A3, SLC2A5, SRCIN1, STAB2, STOX2, SYNE3, TARM1, TCN1, TFF3, THBS4, TMEM52B, UBE2B, ZNF805
Column: 41598_2022_15547_MOESM3_ESM.xlsx-Genes_Cell_Corrected-Unnamed_0; 41598_2022_15547_MOESM3_ESM.xlsx-Genes_Cell_Corrected-gene
Caption: 7**3**  Supplementary Information 3

Genes (250): AASDHPPT, ABCA13, ABRAXAS1, ACTR6, ADH5, AEBP2, AIMP1, AKAP5, ALDH1L2, ANKRD33B, ANXA2R, AP1AR, AP1S2, ARL14EP, ARL6, ASF1A, ATM, ATP2C2, ATP8B4, ATXN7L3B, BET1, BMI1, BORCS5, BORCS7, C11orf58, C12orf57, C15orf61, C19orf53, CARNMT1, CCSER2, CCT2, CD177, CD3D, CD52, CD69, CEBPZ, CEP290, CEP57, CHIT1, CISD1, CLDND1, CLTCL1, CMTR2, CNOT6L, CNOT7, COA5, COL17A1, COLGALT2, COX7C, CRACD, CROT, CRYZ, CTDSPL2, CTSA, CYP2R1, DDX50, DMAC1, DNAH10, DYNLT3, EEF1A1, EIF2A, EIF3E, EIF5A2, ELL2, ENTPD7, ETAA1, ETNK1, FAM151B, FKBP3, GGH, GIMAP7, GLS, GNPDA2, GOPC, GPATCH11, GPER1, GPR171, GPR18, GPR183, GPR84, GTF3A, GTPBP8, GZMA, GZMK, HAUS3, HOMER3, HSPA8, HSPH1, HYLS1, IER3IP1, ITGA2B, ITM2A, KBTBD3, KIAA1586, KLHDC8B, KLRB1, KLRF1, KPNA5, LAMC1, LPAR6, LRRIQ3, LYRM2, MAFG, MAOB, MAP9, MATK, MBIP, MGST1, MIS12, MMP8, MOAP1, MOCS2, MRFAP1L2, MRPL1, MRPL13, MRPL3, MRPL32, MRPL50, MSANTD4, NDUFAF4, NDUFB2, NUDCD1, OLFM4, P2RX1, PAXX, PCOLCE2, PCSK9, PDCD4, PDZD4, PFDN4, PIBF1, PKM, PLAU, PLD1, PLPP3, PNKD, POLR1F, PPP2R5E, PRKACB, PRRT4, PTGR1, PTH2R, PTPN4, PTX3, PUS7L, RCN2, RETN, RGMA, RIOK2, RLIG1, RPAP2, RPL10, RPL12, RPL13A, RPL14, RPL15, RPL29, RPL3, RPL30, RPL32, RPL35, RPL35A, RPL4, RPL5, RPL7, RPL8, RPS13, RPS14, RPS16, RPS17, RPS18, RPS20, RPS21, RPS23, RPS25, RPS27, RPS27A, RPS29, RPS3, RPS5, RPS6, RPS8, RPSA, RSL1D1, SACS, SCN1B, SEPTIN5, SERINC2, SERPINB10, SET, SETMAR, SGSH, SH2D1A, SH2D1B, SHROOM4, SLC44A1, SLC6A12, SMIM30, SNRPF, STYX, SYTL2, TFF3, THUMPD1, TIGD1, TMEM106B, TMEM38A, TMT1B, TMTC3, TOMM20, TOR4A, TPCN2, TPP1, TPRKB, TRAT1, TRIM13, TRIM59, TUBE1, TYW3, UCHL5, UFM1, UPB1, UTP23, WASHC5, WDR89, WNT5B, YAE1, ZBTB1, ZBTB35, ZBTB41, ZFP3, ZHX1, ZMYM1, ZNF181, ZNF22, ZNF260, ZNF268, ZNF32, ZNF354C, ZNF420, ZNF432, ZNF480, ZNF582, ZNF583, ZNF708, ZNF813, ZNF816, ZNF892, ZNF91, ZNF92, ZSCAN12
Column: 41598_2022_15547_MOESM7_ESM.docx-6-ID
Caption: DESeq228 was used for differential expression analysis (further information in **Supplementary Methods**)  Supplementary Information 7

Genes (248): AASDHPPT, ABCA13, ABRAXAS1, ACTR6, ADH5, AEBP2, AIMP1, AKAP5, ALDH1L2, ANKRD33B, ANXA2R, AP1AR, AP1S2, ARL14EP, ARL6, ASF1A, ATM, ATP2C2, ATP8B4, ATXN7L3B, BET1, BMI1, BORCS5, BORCS7, C11orf58, C12orf57, C15orf61, C19orf53, CARNMT1, CCSER2, CCT2, CD177, CD3D, CD52, CD69, CEBPZ, CEP290, CEP57, CHIT1, CISD1, CLDND1, CLTCL1, CMTR2, CNOT6L, CNOT7, COA5, COL17A1, COLGALT2, COX7C, CRACD, CROT, CRYZ, CTDSPL2, CTSA, CYP2R1, DDX50, DMAC1, DNAH10, DYNLT3, EEF1A1, EIF2A, EIF3E, EIF5A2, ELL2, ENTPD7, ETAA1, ETNK1, FAM151B, FKBP3, GGH, GIMAP7, GLS, GNPDA2, GOPC, GPATCH11, GPER1, GPR171, GPR18, GPR183, GPR84, GTF3A, GTPBP8, GZMA, GZMK, HAUS3, HOMER3, HSPA8, HSPH1, HYLS1, IER3IP1, ITGA2B, ITM2A, KBTBD3, KIAA1586, KLHDC8B, KLRB1, KLRF1, KPNA5, LAMC1, LPAR6, LRRIQ3, LYRM2, MAFG, MAOB, MAP9, MATK, MBIP, MGST1, MIS12, MMP8, MOAP1, MOCS2, MRPL1, MRPL13, MRPL3, MRPL32, MRPL50, MSANTD4, NDUFAF4, NDUFB2, NUDCD1, OLFM4, P2RX1, PAXX, PCOLCE2, PCSK9, PDCD4, PDZD4, PFDN4, PIBF1, PKM, PLAU, PLD1, PLPP3, PNKD, POLR1F, PPP2R5E, PRKACB, PRRT4, PTGR1, PTH2R, PTPN4, PTX3, PUS7L, RCN2, RETN, RGMA, RIOK2, RLIG1, RPAP2, RPL10, RPL12, RPL13A, RPL14, RPL15, RPL29, RPL3, RPL30, RPL32, RPL35, RPL35A, RPL4, RPL5, RPL7, RPL8, RPS13, RPS14, RPS16, RPS17, RPS18, RPS20, RPS21, RPS23, RPS25, RPS27, RPS27A, RPS29, RPS3, RPS5, RPS6, RPS8, RPSA, RSL1D1, SACS, SCN1B, SEPTIN5, SERINC2, SERPINB10, SET, SETMAR, SGSH, SH2D1A, SH2D1B, SHROOM4, SLC44A1, SLC6A12, SMIM30, SNRPF, STYX, SYTL2, TFF3, THUMPD1, TIGD1, TMEM106B, TMEM38A, TMT1B, TMTC3, TOMM20, TOR4A, TPCN2, TPP1, TPRKB, TRAT1, TRIM13, TRIM59, TUBE1, TYW3, UCHL5, UFM1, UPB1, UTP23, WASHC5, WDR89, WNT5B, YAE1, ZBTB1, ZBTB35, ZBTB41, ZFP3, ZHX1, ZMYM1, ZNF181, ZNF22, ZNF260, ZNF268, ZNF32, ZNF354C, ZNF420, ZNF432, ZNF480, ZNF582, ZNF583, ZNF708, ZNF813, ZNF816, ZNF91, ZNF92, ZSCAN12
Column: 41598_2022_15547_MOESM7_ESM.docx-6-Gene
Caption: DESeq228 was used for differential expression analysis (further information in **Supplementary Methods**)  Supplementary Information 7

Genes (20): ABCA6, ABCA9, ARMCX4, CHRAC1, CNR1, DCLK2, DEPP1, DMD, DMXL1, FAM20A, FRRS1, GRK3, HDAC9, HRK, LCN8, POF1B, RAPGEF3, RNASE2, SNX24, UGGT2
Column: 41598_2022_15547_MOESM7_ESM.docx-7-ID; 41598_2022_15547_MOESM7_ESM.docx-7-Gene
Caption: DESeq228 was used for differential expression analysis (further information in **Supplementary Methods**)  Supplementary Information 7

Genes (75): ABCA13, AKAP5, AKIRIN1, AZU1, BCL2L15, BPI, CAMP, CATSPERE, CCSAP, CD24, CEACAM6, CEACAM8, CEBPE, CLIC3, CLTCL1, COL17A1, CRISP3, CTSG, DEFA4, DNAH10, DOC2B, DYNLT5, DZIP1L, ELANE, ERG, ERP27, GABBR1, HOMER3, HTRA3, INHBA, IQGAP3, KCNH3, LCN2, LRMDA, LTF, MAP3K7CL, MATN1, MGST1, MMP15, MMP8, MPC1, MPO, MS4A3, NEB, NGFR, NRBF2, OLFM4, OLR1, OR6N1, PCOLCE2, PLAU, PLCD3, PLPPR3, PPP2R5E, PRRT4, PRTN3, PTH2R, RAB44, RETN, RGS2, RNASE3, SERPINB10, SH2D1B, SLC28A3, SLC2A5, STOX2, SYNE3, TACSTD2, TARM1, TCN1, TFF3, THBS4, TMEM52B, UBE2B, ZNF805
Column: 41598_2022_15547_MOESM5_ESM.xlsx-Genes_Cell_Corrected-Unnamed_0; 41598_2022_15547_MOESM5_ESM.xlsx-Genes_Cell_Corrected-gene
Caption: Supplementary Information 5

Genes (1199): AACS, AASDHPPT, ABCA13, ABCC3, ABHD13, ABHD8, ABRAXAS1, ACBD5, ACOXL, ACTR6, ADH5, ADISSP, ADORA2B, ADPRM, AEBP2, AFMID, AGGF1, AIF1, AIMP1, AK4, AKAP5, AKAP9, AKIRIN1, AKR1C3, ALDH1L2, AMD1, AMZ2, ANKRA2, ANKRD12, ANKRD33B, ANKRD49, ANLN, ANO7, ANTXRL, ANXA1, ANXA2R, AP1AR, AP1S2, AP5M1, APC, APP, ARAP2, ARF6, ARFGEF3, ARGLU1, ARHGAP15, ARHGAP23, ARHGAP33, ARHGEF39, ARID4A, ARID4B, ARL13B, ARL14EP, ARL5B, ARL6, ARL6IP1, ARLN, ARNT2, ARPP19, ARRDC3, ASF1A, ASNSD1, ASTE1, ATAD1, ATF2, ATG12, ATG5, ATL2, ATM, ATP2C2, ATP5F1C, ATP5F1E, ATP5IF1, ATP5MG, ATP5MJ, ATP5MK, ATP5PB, ATP5PF, ATP6V1G1, ATP8B4, ATRX, ATXN7L3B, AURKB, AZU1, B2M, B3GALT2, BAG5, BATF3, BBS10, BBS7, BCL2L15, BCL2L2, BCLAF1, BET1, BHLHA15, BIRC2, BLOC1S2, BLZF1, BMAL2, BMI1, BMP6, BORCS5, BORCS7, BPI, BRWD1, BTBD1, BUB1, BUB1B, BZW1, C11orf58, C12orf57, C15orf61, C19orf53, C21orf91, C2orf69, C3orf38, C4BPA, CACNA1D, CACYBP, CALM2, CAMLG, CAMP, CAPN3, CAPZA1, CAPZA2, CARNMT1, CASP3, CASP8, CASP8AP2, CATSPERE, CAV1, CAVIN3, CBLL1, CBX3, CCDC154, CCDC186, CCDC59, CCDC82, CCDC89, CCDC9B, CCL4, CCL4L2, CCNB2, CCNH, CCNT1, CCNT2, CCSER2, CCT2, CD177, CD24, CD3D, CD47, CD48, CD52, CD69, CDC25A, CDC37L1, CDC40, CDC42EP2, CDC42SE2, CDC45, CDC5L, CDC6, CDC73, CDCA2, CDCA3, CDCA5, CDKN1B, CDKN2AIP, CDR2L, CDT1, CEACAM6, CEACAM8, CEBPE, CEBPZ, CENPA, CENPQ, CEP290, CEP57, CES4A, CGGBP1, CHAC1, CHAF1A, CHD1, CHIT1, CHML, CHORDC1, CHPF, CHRAC1, CHST8, CHTOP, CHURC1, CIAO2A, CISD1, CIT, CITED4, CKAP2L, CLCN6, CLCN7, CLDND1, CLEC2B, CLEC2L, CLEC5A, CLK1, CLPTM1L, CLSPN, CLTCL1, CLU, CMPK1, CMTM2, CMTR2, CNOT6L, CNOT7, CNTNAP3B, COA5, COL17A1, COLGALT2, COMMD2, COMMD3, COMMD6, COMMD8, COPS2, COPS4, COPS9, COQ10B, COX20, COX4I1, COX7A2, COX7B, COX7C, COXFA4, CPT1A, CRACD, CRACR2B, CRBN, CREB1, CRISP2, CRISP3, CRNKL1, CROT, CRYZ, CSNK1G3, CSTA, CSTF2T, CTDSPL2, CTNNBIP1, CTNS, CTSA, CTSG, CUL3, CUL4B, CWC15, CWC22, CXCL8, CYFIP1, CYP2R1, DCC, DCPH1, DDX20, DDX3X, DDX5, DDX50, DDX6, DEFA3, DEFA4, DEK, DENND5B, DENR, DERL3, DESI1, DLL4, DMAC1, DNAH10, DNAH7, DNAJA1, DNAJA2, DNAJB1, DNAJB14, DNAJB5, DNAJC8, DNM1, DNMT3B, DNTTIP2, DOC2B, DOCK1, DORIP1, DOT1L, DPH3, DPM1, DPY30, DRC2, DRC4, DRICH1, DTL, DYNLT3, DYNLT4, DYNLT5, DZIP1L, E2F1, E2F7, E2F8, EAPP, ECHDC1, EDEM1, EEF1A1, EEF1B2, EEF1D, EFCAB7, EGF, EIF2A, EIF2AK4, EIF3E, EIF4A2, EIF5, EIF5A2, ELANE, ELL2, ELMOD2, EMC2, EME2, ENSA, ENTPD7, EPC1, EPC2, EPM2AIP1, ERCC6L2, ERG, ERGIC2, ERH, ERO1B, ESCO1, ESPL1, ESR1, ETAA1, ETFRF1, ETNK1, EVI2A, EVI5L, EXO1, EXOC8, F13A1, FAM13B, FAM151B, FAM229B, FAM43A, FAM76B, FAU, FBXL3, FBXO28, FBXO3, FBXO48, FBXO8, FCF1, FGFR1OP2, FIP1L1, FKBP3, FNTA, FOSB, FOXK2, FOXM1, FRG1, FRS2, FSTL3, FXR1, FYTTD1, GABBR1, GABPA, GABPB1, GADD45G, GALNT1, GAS6, GASK1B, GCC2, GGH, GGPS1, GIMAP2, GIMAP7, GIN1, GINS1, GLDC, GLIPR1, GLS, GMFB, GMFG, GNPDA2, GOLGA4, GOPC, GPAA1, GPATCH11, GPBP1, GPER1, GPI, GPR171, GPR18, GPR183, GPR65, GPR84, GPRC5D, GSKIP, GTF2B, GTF2E1, GTF3A, GTPBP10, GTPBP8, GTSE1, GUSB, GYS1, GZMA, GZMK, H1-5, H2AC11, H2AC12, H2AC13, H2AC14, H2BC10, H2BC11, H2BC12, H2BC13, H2BC14, H2BC15, H2BC17, H2BC7, H2BC8, H2BC9, H3C10, H3C12, H3C7, H3C8, HASPIN, HAT1, HAUS3, HBP1, HENMT1, HEXIM1, HID1, HIGD1A, HINT1, HJURP, HMGB1, HMGB3, HNRNPC, HNRNPH2, HOMER3, HP, HSBP1, HSP90AA1, HSPA14, HSPA4L, HSPA8, HSPG2, HSPH1, HTRA3, HYLS1, IDI1, IER3IP1, IFFO1, IFT70A, IGBP1, IGF1, IGSF6, IKZF4, IKZF5, IMPA1, INAVA, ING3, INHBA, INIP, IPMK, IQGAP3, IRF4, ITGA2B, ITGA8, ITGA9, ITGB3, ITGB5, ITM2A, ITM2C, JADE1, JCHAIN, KAZALD1, KBTBD3, KCNIP2, KCNN3, KDELR1, KGD4, KIAA1143, KIAA1586, KIF11, KIF13B, KIF18B, KIF20A, KIF20B, KIFC1, KLHDC8B, KLHL14, KLHL28, KLHL6, KLHL9, KLRB1, KLRF1, KPNA4, KPNA5, KRCC1, LAMC1, LAMTOR3, LARP1, LARP7, LCN2, LCORL, LEPROTL1, LIG4, LIN7C, LMBRD1, LMBRD2, LOC102724200, LOXL3, LPAR6, LRIF1, LRMDA, LRP8, LRRIQ3, LRTM3, LSM3, LSM8, LTF, LTN1, LXN, LYAR, LYRM2, LYSMD3, MAFG, MAGOH, MAOB, MAP9, MATK, MBIP, MCM10, MCM2, MEAK7, MED30, MED31, MED4, MED7, METTL14, METTL18, METTL25, MGLL, MGST1, MIB1, MICU2, MIER1, MIER2, MINDY3, MIS12, MITF, MIXL1, MKI67, MLF1, MLLT11, MLNR, MLYCD, MMP8, MOAP1, MOB4, MOCS1, MOCS2, MORC3, MORF4L1, MPC1, MPO, MRFAP1L1, MRFAP1L2, MROH1, MRPL1, MRPL13, MRPL3, MRPL32, MRPL47, MRPL50, MRPS18C, MS4A3, MSANTD4, MSS51, MTERF1, MTHFR, MTNAP1, MTRF1L, MTSS2, MYB, MYBL1, MYBL2, MYCBP, MYDGF, MYL12B, MYL6, MYL9, MYNN, MYO15B, MYSM1, MZB1, MZT1, NAB1, NAGLU, NAPG, NCAPG2, NCAPH, NDUFA2, NDUFA5, NDUFA6, NDUFAF4, NDUFB2, NDUFB3, NDUFB6, NEB, NEK7, NFYB, NKAPD1, NMD3, NOCT, NR3C1, NR4A2, NSA2, NT5DC2, NUDCD1, NUDT21, NUFIP2, NUTM2D, NXT2, OBI1, OCIAD1, OCRL, ODF2L, ODR4, OLFM4, OLR1, OR6N1, ORC1, ORC4, P2RX1, P2RX4, PAGE2B, PAIP2, PAPOLA, PAXX, PCMTD1, PCNP, PCOLCE2, PCSK9, PCYT1B, PDCD10, PDCD4, PDCL, PDIA5, PDRG1, PDS5B, PDZD4, PEX12, PEX2, PFDN4, PFDN5, PGBD2, PHACTR3, PHAX, PHETA2, PHF3, PHF5A, PHLDB2, PIBF1, PIF1, PIGA, PIGK, PIK3C3, PIK3CA, PIK3R1, PIMREG, PIWIL4, PKM, PKMYT1, PKN2, PLA2G15, PLAU, PLCD3, PLD1, PLK1, PLPP3, PLPPR3, PLRG1, PLTP, PMPCB, PNISR, PNKD, PNPLA8, PNRC2, POC5, POLQ, POLR1F, POLR2B, POLR2K, POPDC1, POT1, POU2AF1, PPID, PPIG, PPIL4, PPIP5K2, PPM1B, PPP1CB, PPP1R15A, PPP1R2, PPP1R8, PPP2CA, PPP2R2A, PPP2R3C, PPP2R5C, PPP2R5E, PPP4R2, PPP4R3A, PPP4R3B, PRC1, PRELID3B, PRKACB, PRPF38A, PRPF38B, PRPF40A, PRR11, PRRT4, PRTN3, PSIP1, PSMA4, PSMB1, PSMC6, PTAR1, PTGES3, PTGFRN, PTGR1, PTGS2, PTH2R, PTK6, PTPN4, PTPRC, PTRHD1, PTX3, PUM2, PURB, PUS7L, PYCR1, PYURF, RAB13, RAB22A, RAB39B, RAB8B, RABGAP1L, RAD21, RAD54L, RANBP6, RAP1A, RAPGEF4, RAPGEF5, RB1CC1, RBAK, RBM12, RBM12B, RBM18, RBM27, RBM39, RBM48, RBM7, RBM8A, RBMXL1, RCN2, RECQL, RECQL4, RESF1, REST, RETN, REXO5, RGMA, RGS1, RGS17, RGS18, RHOBTB1, RICTOR, RIOK2, RLF, RLIG1, RLIM, RMND5B, RNASE3, RNF138, RNF139, RNF168, RNF2, RNF208, RNF215, RNF6, RO60, RPA2, RPA3, RPAP2, RPAP3, RPF1, RPGR, RPL10, RPL11, RPL12, RPL13A, RPL14, RPL15, RPL21, RPL22L1, RPL23, RPL24, RPL26L1, RPL27, RPL27A, RPL29, RPL3, RPL30, RPL31, RPL32, RPL34, RPL35, RPL35A, RPL36AL, RPL37, RPL39, RPL4, RPL41, RPL5, RPL6, RPL7, RPL8, RPL9, RPS11, RPS12, RPS13, RPS14, RPS16, RPS17, RPS18, RPS20, RPS21, RPS23, RPS24, RPS25, RPS27, RPS27A, RPS29, RPS3, RPS3A, RPS5, RPS6, RPS7, RPS8, RPS9, RPSA, RRBP1, RREB1, RRM2, RSF1, RSKR, RSL1D1, RSL24D1, RSRC2, RTRAF, RUSC2, RWDD1, RWDD4, SACM1L, SACS, SAMD9, SAMTOR, SAP18, SAR1A, SARAF, SATB2, SCAF11, SCAMP1, SCN1B, SCOC, SDC1, SELENOK, SELENON, SELP, SEMA6A, SENP5, SENP6, SENP7, SEPTIN5, SEPTIN7, SERINC1, SERINC2, SERPINB10, SET, SETMAR, SF3B1, SF3B6, SFR1, SGSH, SH2D1A, SH2D1B, SH3TC2, SHANK3, SHCBP1, SHLD2, SHLD3, SHROOM4, SIAE, SIGLEC15, SIKE1, SIL1, SIRT1, SKA1, SKIL, SLC15A2, SLC16A14, SLC1A4, SLC28A3, SLC2A5, SLC30A9, SLC35A1, SLC39A11, SLC43A3, SLC44A1, SLC6A12, SLCO2B1, SLCO5A1, SLF1, SLK, SLTM, SLU7, SLX4, SMARCA5, SMC3, SMC5, SMIM30, SMNDC1, SMTN, SMU1, SMURF2, SNRNP48, SNRPD2, SNRPE, SNRPF, SNRPG, SNX16, SNX21, SNX6, SOCS4, SOS1, SPAG4, SPAG5, SPAG7, SPAST, SPATS2, SPC24, SPC25, SPINT2, SPOCD1, SPRTN, SRCIN1, SREBF2, SREK1IP1, SRP14, SRP9, SRSF3, SS18L2, STAB2, STAG1, STAG2, STK17A, STOX2, STX1B, STYX, SUB1, SUCNR1, SUCO, SUMO1, SUMO2, SUOX, SUZ12, SWT1, SYNE3, SYTL2, SZT2, TAF1D, TAF7, TAGAP, TARM1, TAX1BP1, TBC1D13, TBC1D15, TBC1D23, TBCC, TBL2, TCN1, TENT4B, TFAM, TFF3, TGDS, THAP1, THAP12, THAP5, THAP6, THAP9, THUMPD1, TIAL1, TICRR, TIGD1, TIGD7, TIMM8B, TIPARP, TK1, TKFC, TM2D3, TM7SF3, TM9SF3, TMA7, TMCO1, TMED5, TMED7, TMEM106B, TMEM126A, TMEM126B, TMEM144, TMEM170A, TMEM38A, TMEM52B, TMEM59, TMEM92, TMF1, TMT1B, TMTC3, TMX3, TNFRSF13B, TNNT1, TNS3, TOMM20, TOMM7, TOP2A, TOP2B, TOPORS, TOR4A, TP73, TPCN2, TPP1, TPR, TPRKB, TPT1, TPX2, TRA2A, TRAPPC6B, TRAT1, TRIM13, TRIM23, TRIM52, TRIM59, TRIM66, TRIM7, TRIP11, TRIP13, TRIR, TRMT10C, TRPV4, TSHR, TSLIG2, TSNAX, TSPYL1, TTC14, TTC33, TTC7B, TUBE1, TUBG1, TUG1, TUSC1, TVP23B, TWF1, TXNDC11, TXNDC12, TXNDC5, TXNDC9, TYMS, TYW3, TZMP1, UBE2W, UBL3, UBL5, UBLCP1, UCHL1, UCHL5, UFM1, UHMK1, UHRF1, UPB1, UPF2, UQCRB, UQCRQ, USP1, USP15, USP16, UTP23, VAT1, VBP1, VCPIP1, VIRMA, VRK1, WAPL, WASHC5, WASL, WDR48, WDR53, WDR62, WDR89, WNT5B, WTAP, XCL2, XRCC5, XRRA1, XXYLT1, YAE1, YPEL5, YTHDC1, ZBED5, ZBED8, ZBED8L, ZBTB1, ZBTB11, ZBTB2, ZBTB21, ZBTB33, ZBTB35, ZBTB41, ZBTB6, ZC3H12C, ZC3H13, ZC3H15, ZCCHC10, ZCRB1, ZDHHC9, ZFAND6, ZFP3, ZFR, ZFX, ZHX1, ZMYM1, ZMYM5, ZNF12, ZNF14, ZNF148, ZNF181, ZNF200, ZNF215, ZNF22, ZNF24, ZNF260, ZNF268, ZNF277, ZNF292, ZNF32, ZNF322, ZNF33A, ZNF350, ZNF354C, ZNF417, ZNF420, ZNF432, ZNF473, ZNF480, ZNF484, ZNF518A, ZNF518B, ZNF582, ZNF583, ZNF597, ZNF615, ZNF638, ZNF644, ZNF654, ZNF701, ZNF708, ZNF721, ZNF765, ZNF776, ZNF784, ZNF791, ZNF80, ZNF800, ZNF808, ZNF813, ZNF816, ZNF830, ZNF836, ZNF845, ZNF892, ZNF91, ZNF92, ZRANB2, ZSCAN12, ZSCAN32
Column: 41598_2022_15547_MOESM2_ESM.xlsx-Genes_Treatment_Corrected-Unnamed_0
Caption: 1547 genes were SDE between moderate (n = **2**)  Supplementary Information 2

Paper: PMC9288817 (part 1 of 2)
